Gene lists read by software from the paper's tables and supplementary files (Rummagene). Names were converted to human gene symbols, whatever the organism studied; row order is not kept.

Genes (7): CD177 IFI44L RSAD2 SESTD1 SIGLEC1 SLC12A1 VCAN
Column: 40001_2024_Article_1994.nxml-Table_1-Genes; 40001_2024_Article_1994.nxml-Table_5-Index

Genes (6): CD177 IFI44L RSAD2 SESTD1 SLC12A1 VCAN
Column: 40001_2024_Article_1994.nxml-Table_2-Unnamed_0

Paper: PMC11316334
